Paper: PMC11572509
Gene lists read by software from the paper's tables and supplementary files (Rummagene). Names were converted to human gene symbols, whatever the organism studied; row order is not kept.

Column: 13287_2024_3960_MOESM7_ESM.xlsx-list_CTRL-Unnamed_3
Genes (26): A2M, AHSG, ALB, AMBP, APOA1, APOA2, APOC3, C3, COL1A1, COL1A2, COL3A1, GC, HP, HPX, KRT1, KRT10, KRT14, KRT2, KRT5, KRT6A, KRT9, ORM1, PRSS1, SERPINA1, TF, UNKL

Column: 13287_2024_3960_MOESM7_ESM.xlsx-list_CM-Gene
Genes (305): A1BG, A2M, ACTA2, ACTB, ACTG1, ACTN1, ACTN4, ACTR3, AEBP1, AFP, AGRN, AHNAK, AHSG, AKAP12, ALB, ALDOA, AMBP, ANP32B, ANXA1, ANXA2, APOA1, APOC3, APOH, APP, ARF3, ARHGDIA, ARPC4, AXL, B2M, BASP1, BGN, C11orf68, C1QBP, C3, C4A, CALD1, CALM1, CALR, CAP1, CAPZA1, CAPZB, CBR1, CCT8, CD44, CDH13, CFL1, CLIC1, CLSTN1, CLTC, CLU, CNDP2, COL12A1, COL1A1, COL1A2, COL3A1, COL6A1, COL6A2, COL6A3, CORO1C, COTL1, CST3, CTSB, CUTA, CYCS, DDX39B, DDX5, DKK3, DPYSL2, DSC1, DSTN, DUT, ECM1, EEF1A1, EEF1B2, EEF1D, EEF1G, EEF2, EIF5A, ENO1, ERH, FABP5, FBLN1, FBN1, FETUB, FKBP1A, FLNA, FLNB, FLNC, FN1, FSCN1, FSTL1, G3BP1, GAPDH, GC, GDI2, GLOD4, GOT2, GPC1, GPI, GSN, GSTO1, GSTP1, H1-5, H2AC8, H2BC12, H3C12, H4C16, HBA2, HBB, HDGF, HMGA1, HMGA2, HMGB1, HMGB2, HNRNPA1, HNRNPA2B1, HNRNPC, HNRNPD, HNRNPK, HP, HPX, HSP90AA1, HSP90AB1, HSPA1A, HSPA4, HSPA8, HSPE1, HSPG2, HTRA1, IGFBP2, IGFBP4, IGFBP5, IGFBP6, IGFBP7, IGLL5, ILF2, IPO5, IPO7, ITIH2, KPLCE, KPRP, KRT1, KRT10, KRT14, KRT2, KRT5, KRT9, LAMA4, LAMB1, LAMC1, LASP1, LDHA, LDHB, LGALS1, LMNA, LOXL2, LSM3, LTBP1, LTF, MAP1B, MARCKS, MDH1, MDH2, MIF, MMP1, MMP2, MSN, MT2A, MYH9, MYL12B, MYL6, NACA, NBL1, NEDD8, NID2, NME2, NPM1, NPTX1, NQO1, NUCKS1, NUCLEOLIN, ORM1, PABPC1, PABPN1, PAFAH1B2, PAICS, PAMR1, PARK7, PCBP1, PCOLCE, PDIA3, PDIA6, PEBP1, PEPD, PFN1, PGAM1, PGK1, PGLS, PKM, PLEC, PLS3, PLTP, PNP, POTEJ, PPIA, PPIB, PRDX1, PRDX2, PRDX6, PRNP, PRSS1, PSMA1, PSMA3, PSMA4, PSMA6, PSMA7, PSMB1, PSMB2, PSMB5, PSMB6, PTBP1, PTMA, PTMS, PTX3, PXDN, PYGB, PZP, QSOX1, RAN, RPL10A, RPL12, RPL14, RPL5, RPLP0, RPLP2, RPS27A, RPS28, RPS3, RPS6, RPSA, S100A11, SDC4, SEPTIN11, SERPINA1, SERPINA3, SERPINE1, SERPINE2, SERPINF1, SERPINF2, SERPING1, SET, SH3BGRL3, SKP1, SNRPD3, SOD1, SPARC, SPTBN1, STC2, STMN1, SUB1, SUMO3, SUPT16H, TAGLN, TAGLN2, TALDO1, TCP1, TF, TGFBI, TGM2, THBS1, THBS2, TIMP1, TIMP2, TKT, TLN1, TMSB10, TMSB4X, TNC, TPI1, TPM3, TPM4, TPT1, TTR, TUBA1C, TUBB, TUBB3, TXN, TXNDC17, TXNRD1, U2AF2, UBA1, UBE2N, UCHL1, VASN, VCAN, VCL, VCP, VIM, WDR1, YBX1, YWHAB, YWHAE, YWHAG, YWHAQ, YWHAZ

Column: 13287_2024_3960_MOESM7_ESM.xlsx-list_d14-CM-Unnamed_3
Genes (380): A1BG, A2M, ACTA2, ACTB, ACTG1, ACTN1, ACTN4, ACTR2, ACTR3, ADAM9, AEBP1, AGRN, AHNAK, AHSG, AKAP12, ALB, ALCAM, ALDOA, ALDOC, ANXA2, AP2A1, APOA1, APOC3, APP, ARCN1, ARF3, ARHGDIA, ARPC2, ARPC4, B2M, BASP1, BGN, BMP1, C1QBP, C3, CALD1, CALM1, CALR, CALU, CAP1, CAPZA1, CAST, CBR1, CCDC80, CCN2, CD248, CD59, CD81, CDC42, CDH11, CDH13, CDH2, CFL1, CFL2, CLIC1, CLIC4, CLSTN1, CLTB, CLTC, CMPK1, CNN1, CNN2, CNN3, COL12A1, COL1A1, COL1A2, COL3A1, COL4A1, COL4A2, COL5A1, COL5A2, COL6A1, COL6A2, COL6A3, COPB2, CORO1C, COTL1, CRIM1, CRIP2, CSPG4, CSRP1, CSRP2, CST3, CSTB, CTSB, CTSD, CTTN, CUTA, CYCS, DBN1, DDX39B, DKK3, DPYSL2, DPYSL3, DSTN, DYNC1I2, DYNLRB2, EEF1A1, EEF1B2, EEF1D, EEF1G, EEF2, EFEMP1, EFEMP2, EHD2, EIF4A1, EIF4A2, EIF4B, EIF5A, EMILIN1, ENAH, ENO1, EPB41L3, ERH, EZR, FABP5, FBLN1, FBN1, FBN2, FERMT2, FETUB, FHL1, FHL2, FHL3, FKBP10, FKBP1A, FLNA, FLNB, FLNC, FN1, FSCN1, FSTL1, GAPDH, GARS1, GC, GDF15, GDI1, GDI2, GLO1, GPC1, GPI, GREM1, GSN, GSTO1, GSTP1, H2AC8, H2BC12, H3C12, H4C16, HBA2, HBB, HDLBP, HMGA1, HMGA2, HNRNPA1, HNRNPA2B1, HNRNPD, HNRNPK, HP, HPX, HSP90AA1, HSP90AB1, HSP90B1, HSPA4, HSPA5, HSPA8, HSPB1, HSPG2, HTRA1, IGFBP2, IGFBP4, IGFBP5, IGFBP7, IGLL5, ILF2, INHBA, IQGAP1, ITIH2, ITM2B, JAG1, KNG1, KPNB1, KRT1, KRT10, KRT18, KRT2, KRT7, KRT9, LAMB1, LAMC1, LAMP1, LAMP2, LASP1, LDHA, LDHB, LGALS1, LGALS3BP, LMNA, LMNB2, LOX, LOXL2, LTBP1, LTBP2, LTF, MAP4, MAPRE1, MARCKS, MDH1, MDH2, MIF, MMP1, MMP2, MRC2, MSN, MT2A, MTPN, MXRA8, MYH10, MYH9, MYL12B, MYL6, MYL9, NACA, NEDD8, NEFL, NEXN, NID1, NID2, NME2, NNMT, NPC2, NPEPPS, NPM1, NUCLEOLIN, NUTF2, ORM1, P4HB, PAFAH1B2, PALLD, PAPPA, PARK7, PARVA, PCBP1, PCOLCE, PDCD5, PDIA3, PDIA6, PDLIM1, PDLIM5, PDLIM7, PEA15, PEBP1, PEPD, PFN1, PFN2, PGAM1, PGK1, PGLS, PKM, PLAT, PLEC, PLIN3, PLOD1, PLOD2, PLOD3, PLS3, POSTN, POTEJ, PPIA, PPIB, PRDX1, PRDX2, PRDX5, PRDX6, PRNP, PRSS1, PSAP, PSAT1, PSMA7, PTMS, PTX3, PXDN, PYGB, PZP, QSOX1, RAD23B, RAN, RCN1, RNH1, RPL12, RPL5, RPLP0, RPLP1, RPLP2, RPS12, RPS27A, RPS5, RPSA, RRBP1, RSU1, RTN4, S100A11, SDC4, SDF4, SEPTIN11, SEPTIN2, SERPINA1, SERPINE1, SERPINE2, SERPINF1, SERPINF2, SERPINH1, SET, SH3BGRL, SH3BGRL3, SLC1A5, SND1, SOD1, SPARC, SPOCK1, SPTAN1, SPTBN1, SRGN, ST13, STC2, STIP1, STMN1, SUMO3, TAGLN, TAGLN2, TALDO1, TBCA, TCP1, TES, TF, TGFB2, TGFBI, THBS1, THBS2, TIMP1, TIMP2, TKT, TLN1, TMSB10, TMSB4X, TNC, TPD52L2, TPI1, TPM1, TPM2, TPM3, TPM4, TPT1, TUBA1C, TUBB, TXN, TXNDC17, TXNDC5, UBA1, UBE2K, UBE2L3, UBE2N, UBE2V2, UCHL1, VASP, VAT1, VCAN, VCL, VCP, VIM, WARS1, WDR1, YBX1, YWHAB, YWHAE, YWHAG, YWHAH, YWHAQ, YWHAZ, ZYX

Column: 13287_2024_3960_MOESM8_ESM.xlsx-List_of_different_expr_prot-Unnamed_6
Genes (146): ACTN1, ACTR3, ADAM9, AHSG, ALB, B2M, BGN, BMP1, C11orf68, CALU, CCT8, CD248, CDC42, CDH11, CFL2, CLTB, CLU, CNDP2, CNN1, CNN2, COL4A1, COL6A2, COL6A3, COPB2, CRIM1, CRIP2, CSRP2, CTSD, DDX5, DPYSL3, DSC1, DUT, DYNC1I2, EFEMP2, EHD2, EIF4A2, EMILIN1, ENAH, EPB41L3, FBN1, FERMT2, FHL1, FHL2, FHL3, FLNA, FSTL1, GAPDH, GLOD4, GOT2, GSTP1, H1-5, HDLBP, HMGB2, HPX, HSPG2, HTRA1, IGFBP2, IGFBP7, INHBA, IPO7, ITM2B, JAG1, KPRP, KRT1, KRT18, KRT7, KRT9, LAMA4, LAMP1, LAMP2, LASP1, LOX, LOXL2, LSM3, LTBP2, MAP4, MMP2, MRC2, MYH10, MYL12B, MYL9, NEXN, NNMT, NPC2, NPM1, NPTX1, NQO1, NUCKS1, PAICS, PALLD, PAMR1, PARVA, PCOLCE, PDIA3, PDLIM1, PDLIM5, PEA15, PGK1, PLAT, PLIN3, PLOD2, PLTP, PNP, POSTN, PRDX5, PSMB2, PSMB6, PTX3, RCN1, RNH1, RPL12, RPL14, RRBP1, RSU1, SDF4, SERPINE1, SERPING1, SERPINH1, SKP1, SLC1A5, SND1, SNRPD3, SPARC, SPOCK1, STMN1, SUB1, SUPT16H, TBCA, TES, TGFB2, TGM2, THBS1, THBS2, TMSB4X, TPD52L2, TPM1, TPM2, TPM4, TUBB3, TXNDC5, U2AF2, UBE2L3, UCHL1, VASP, VCAN, WARS1

Column: 13287_2024_3960_MOESM8_ESM.xlsx-Sign_shared_proteins-Gene
Genes (39): ACTN1, ACTR3, AHSG, ALB, B2M, BGN, COL6A2, COL6A3, FBN1, FLNA, FSTL1, GAPDH, GSTP1, HPX, HSPG2, HTRA1, IGFBP2, IGFBP7, KRT1, KRT9, LASP1, LOXL2, MMP2, MYL12B, NPM1, PCOLCE, PDIA3, PGK1, PTX3, RPL12, SERPINE1, SPARC, STMN1, THBS1, THBS2, TMSB4X, TPM4, UCHL1, VCAN

Column: 13287_2024_3960_MOESM8_ESM.xlsx-d14-CM_only-Gene
Genes (75): ADAM9, BMP1, CALU, CD248, CDC42, CDH11, CFL2, CLTB, CNN1, CNN2, COL4A1, COL5A1, COPB2, CRIM1, CRIP2, CSRP2, CTSD, DPYSL3, DYNC1I2, EFEMP2, EHD2, EIF4A2, EMILIN1, ENAH, EPB41L3, FERMT2, FHL1, FHL2, FHL3, HDLBP, INHBA, ITM2B, JAG1, KRT18, KRT7, LAMP1, LAMP2, LOX, LTBP2, MAP4, MRC2, MYH10, MYL9, NEXN, NNMT, NPC2, PALLD, PARVA, PDLIM1, PDLIM5, PEA15, PLAT, PLIN3, PLOD2, POSTN, PRDX5, RCN1, RNH1, RRBP1, RSU1, SDF4, SERPINH1, SLC1A5, SND1, SPOCK1, TBCA, TES, TGFB2, TPD52L2, TPM1, TPM2, TXNDC5, UBE2L3, VASP, WARS1

Column: 13287_2024_3960_MOESM8_ESM.xlsx-CM_only-Gene
Genes (35): C11orf68, CCT8, CLU, CNDP2, DDX5, DSC1, DUT, GLOD4, GOT2, H1-5, HMGB2, IPO7, KPRP, KRT14, LAMA4, LSM3, NPTX1, NQO1, NUCKS1, PAICS, PAMR1, PLTP, PNP, PSMB2, PSMB6, RPL14, SERPING1, SKP1, SNRPD3, SUB1, SUPT16H, TGM2, TTR, TUBB3, U2AF2
